Paper: PMC4941795
Gene lists read by software from the paper's tables and supplementary files (Rummagene). Names were converted to human gene symbols, whatever the organism studied; row order is not kept.

Column: fnagi-08-00171.nxml--TF_name
Caption: Table **1**  Human TFs predicted for the two conserved promoter motifs in the violet moduleZNF263RREB1ESR1RESTPAX5SP2TP63EGR1
Genes (8): ESR1, ZNF263, RREB1, SP2, EGR1, PAX5, REST, TP63

Column: Data_Sheet_2.XLS-violet_module-Supplementary_Table_S3_Genes_in_the_violet_module_of_AD_APOE_ε4_carriers_with_hub_genes_in_red
Caption: module in AD APOE ε4 non-carriers are shown in Figures 2A–C, respectively (Supplementary Tables **S3**)  Click here for additional data file
Genes (45): SGIP1, XPO4, TMCO1, ERO1A, DNAJB9, MYO6, HERC5, LAPTM4B, PPP1R21, ZNF608, PLAAT1, GNB3, MSI2, HSPBAP1, NUP93, TMEM59, ESRRG, SELENOK, SERPINF1, MMGT1, BCL2L13, KCNA5, NMNAT3, DRD4, DHX32, GTF2F2, TAX1BP1, ACLY, ARL4D, CPD, GDF10, MATN2, ABCE1, DDIT4L, ENO3, ISOC1, LMCD1, ZMYM2, CELF6, KATNIP, UNC13B, PLCD4, DDB1, SCARB2, MIS12

Column: Data_Sheet_2.XLS-dark_magenta_module-Supplementary_Table_S4_Genes_in_the_dark_magenta_module_of_AD_APOE_ε4_carriers_with_hub_genes_in_red
Caption: module in AD APOE ε4 non-carriers are shown in Figures 2A–C, respectively (Supplementary Tables **S3**)  Click here for additional data file
Genes (41): LMO7, CDIN1, DTNBP1, KCNAB1, MXRA7, MEIS2, TESC, RIC8B, PMEPA1, ADORA2A, ADISSP, ZMAT2, EIPR1, PPP1R1A, PASK, KCTD17, HRH3, BSPRY, LPL, GUCY1A1, ANO3, HPCA, SLC32A1, YPEL1, SCN4B, PRMT7, RASD2, CCDC88C, LRPAP1, PCP4, PTPN5, GAD2, ATP2B1, MLLT3, IVNS1ABP, PDE1B, PPP1R7, C1QTNF4, ADRA2C, GNG7, YJEFN3

Column: Data_Sheet_2.XLS-light_cyan_module-Supplementary_Table_S5_Genes_in_the_light_cyan_module_of_AD_APOE_ε4_non-carriers_with_hub_genes_in_red
Caption: module in AD APOE ε4 non-carriers are shown in Figures 2A–C, respectively (Supplementary Tables **S3**)  Click here for additional data file
Genes (151): EGR4, PDHA1, SORL1, CUTA, HNRNPAB, UBAP2L, HAP1, SYT12, JOSD1, CACNA1C, SLC43A2, IER2, KCNK1, TBC1D8, TMEM198, VCL, ST8SIA5, BRD7, B4GALT5, VMP1, BAG3, PSEN2, DUSP5, NDUFA6, DNAJB5, TMEM8B, EXOSC7, ATF5, HEXIM2, CWF19L1, GALNT18, RBBP8, NFIL3, CARS1, GLA, DELE1, HSD17B12, DUSP4, RAB33A, NUP88, CHST12, PI4KB, FOS, ELL2, FABP5, RIN1, CSNK1D, PDE4B, PLPP7, GMPS, YPEL4, BDNF, VWA5B2, ZNF331, STK40, UBFD1, HDAC3, TPM1, CHTOP, SEC61B, WDR45B, RGS16, EXOSC6, IKBKG, EMD, CELF3, APBB3, CASP9, FOSL2, MSRA, CITED1, CRY2, HSPA5, DIDO1, IFRD1, TCF25, GYS1, UPP1, TMEM163, APTX, CTH, PTP4A1, IDI1, TFRC, CD83, RAB40C, C11orf96, SURF2, PPP1R15A, NAPA, VPS18, LDLR, ELP2, UCN, DHDDS, CSRNP1, OSGEP, NOC4L, DNAJB11, NUMBL, CD44, TLCD3A, MYOM2, GADD45B, XBP1, PPME1, MSANTD3, STX3, C4orf33, AP1B1, SELENOK, PDPN, ZFP36, ERRFI1, FOSB, FNDC4, YARS1, OLR1, CDKN1A, SLC66A2, SLC25A25, DDIT3, SREBF2, DISP3, ZYX, CDC34, SH3GL1, EOLA1, LMCD1, FHIP1B, PTPRN, HILPDA, PLIN2, TMX3, TPST1, H2AC18, XPNPEP1, SOD2, CES2, RBM12, RBFOX2, TNFRSF18, NR4A2, H2AC20, ZNF706, NEDD4L, OAZ1, SCML1, SERPINA3, EGR1, EIF1

Column: Data_Sheet_3.XLS-Canonical_Pathways-Unnamed_3
Caption: hereditary disorders, neurological diseases, psychological disorders, and nervous system development and function (Supplementary Table **S15**)  Click here for additional data file
Genes (10): SERPINF1, DRD4, PLCD4, GTF2F2, GNB3, NMNAT3, DNAJB9, ENO3, ACLY, MYO6
